Paper: PMC9616830 (part 7 of 10)
Source: Rummagene, which extracts columns of genes from supplementary tables. Genes are given as human symbols even where the study used another organism, and not in the table's order.

Column: 42003_2022_4093_MOESM3_ESM.csv--PanglaoHs_Pulmonary_alveolar_type_II_cells
Caption: efforts, we performed DE analysis on the eight public scRNA-seq datasets presented in Table **1**  Supplementary Data 1
Genes (39): ABCA3 ABCD3 ADGRF5 AGER CD36 CEBPA CLDN18 CRLF1 CTNND1 CXCL2 CXCR2 DDX3Y EGFL6 ETV5 GRK2 IL1B INMT IRX1 LAMP3 LPCAT1 LRG1 MUC1 NAPSA NKX2-1 NRN1 PGC PIGR PPBP PPP1R14C RUNX3 S100G SDC1 SFTA2 SFTPA1 SFTPB SFTPC SFTPD SLC34A2 SOAT1

Column: 42003_2022_4093_MOESM3_ESM.csv--PanglaoHs_Purkinje_fiber_cells
Caption: efforts, we performed DE analysis on the eight public scRNA-seq datasets presented in Table **1**  Supplementary Data 1
Genes (5): B3GAT1 GJA5 GJC1 KCNK3 NEFM

Column: 42003_2022_4093_MOESM3_ESM.csv--PanglaoHs_Purkinje_neurons
Caption: efforts, we performed DE analysis on the eight public scRNA-seq datasets presented in Table **1**  Supplementary Data 1
Genes (59): ABAT ADGRB1 ATP2B2 CACNA2D2 CACNG2 CALB1 CAMK2A CBLN1 CD3G CERK CLSTN3 CNPY1 CNTNAP2 CPLX1 DLG4 DLGAP1 GABRA1 GAD1 GAD2 GNG4 GPSM1 GRIA3 GRID2 GRIN1 HCN1 HDAC6 HIVEP2 ITPR3 KCNA2 KCNMA1 MRPS35 NKAIN4 NRIP3 OMP PCBP3 PCP4 PCP4L1 PDE1A PDE1B PDE5A PDE9A PENK PKP4 PPM1E PRKCA PRKG1 PVALB SHANK2 SHISA8 SLC12A5 SLC1A6 SLC22A15 SLC24A2 SLC24A3 SLC32A1 SYNPR SYT2 TH TSHZ1

Column: 42003_2022_4093_MOESM3_ESM.csv--PanglaoHs_Pyramidal_cells
Caption: efforts, we performed DE analysis on the eight public scRNA-seq datasets presented in Table **1**  Supplementary Data 1
Genes (35): ADRB2 AGER CALB1 CAMK2A CCK CCM2 CD3E DAB1 DLG4 EMX1 FEZF2 GRIA3 GRIN2D GRM1 GRM5 KCNB1 KCNB2 KCND2 KCND3 KCNN4 KCNQ2 KCNQ3 MAP2 NR4A2 NRGN OXTR PCP4 PDE2A POU3F1 RTN4 SATB2 SPINK8 SYNPR TBR1 YWHAZ

Column: 42003_2022_4093_MOESM3_ESM.csv--PanglaoHs_Radial_glia_cells
Caption: efforts, we performed DE analysis on the eight public scRNA-seq datasets presented in Table **1**  Supplementary Data 1
Genes (14): AXIN2 CDH4 EMX2 GFAP GLI3 HES5 NOTCH3 OLIG2 PAX6 PDGFD RIIAD1 SLC1A3 SPRY1 VCAM1

Column: 42003_2022_4093_MOESM3_ESM.csv--PanglaoHs_Red_pulp_macrophages
Caption: efforts, we performed DE analysis on the eight public scRNA-seq datasets presented in Table **1**  Supplementary Data 1
Genes (12): ADGRE1 CCR3 CD86 HMOX1 MERTK NR1H3 SIGLEC1 SLC11A1 SLC40A1 SPIC TREML4 VCAM1

Column: 42003_2022_4093_MOESM3_ESM.csv--PanglaoHs_Reticulocytes
Caption: efforts, we performed DE analysis on the eight public scRNA-seq datasets presented in Table **1**  Supplementary Data 1
Genes (8): CD36 FOLR1 ITGA4 RUVBL1 SLC11A2 TFRC UBE2O UCP3

Column: 42003_2022_4093_MOESM3_ESM.csv--PanglaoHs_Retinal_ganglion_cells
Caption: efforts, we performed DE analysis on the eight public scRNA-seq datasets presented in Table **1**  Supplementary Data 1
Genes (68): ABLIM3 AKAP7 ATF6B BARHL2 BBC3 BTBD10 CACNB3 CCDC184 CDK14 CHRNA6 CHRNB3 CPNE4 CPNE5 CSDC2 DCTN1 DNER DPP10 DTX1 EFNA3 EVC2 FBXO44 FGF12 FXYD7 GALNT14 GALNT9 GALNTL6 GGT7 GPHN GRIP1 HPCA IGLON5 IRX5 IRX6 ISL1 KCTD8 KLHDC8A LHFPL5 MAB21L2 MTUS2 NARF NEFM NELL1 NGF NHLH2 NKAIN3 POU4F1 POU4F2 POU6F2 PRKCA RBPMS RBPMS2 RTN2 SCAPER SHD SIX6 SLC17A6 SLC29A4 SMIM18 SNCG SNX16 SRRM3 STOML1 SYT16 THEM4 TMEM163 TOX2 TTLL1 YDJC

Column: 42003_2022_4093_MOESM3_ESM.csv--PanglaoHs_Retinal_progenitor_cells
Caption: efforts, we performed DE analysis on the eight public scRNA-seq datasets presented in Table **1**  Supplementary Data 1
Genes (13): CALB2 HES1 LGR5 MSI1 NEFH NOTCH1 PAX6 RAX RHO SAG SIX3 SIX6 SOX9

Column: 42003_2022_4093_MOESM3_ESM.csv--PanglaoHs_Salivary_mucous_cells
Caption: efforts, we performed DE analysis on the eight public scRNA-seq datasets presented in Table **1**  Supplementary Data 1
Genes (7): CNN1 KRT14 KRT17 MUCL1 MYH11 PIP THBS1

Column: 42003_2022_4093_MOESM3_ESM.csv--PanglaoHs_Satellite_cells
Caption: efforts, we performed DE analysis on the eight public scRNA-seq datasets presented in Table **1**  Supplementary Data 1
Genes (43): ASB5 BARX2 BDKRB1 BMI1 CALCR CAV1 CDCP1 CDH1 CDH15 CXCL1 CXCR4 DMD ERBB2 FOXK1 GAL HEYL HMOX1 HOXC10 IRF2 ISL1 ITGA7 MESP1 MET MSTN MYF5 MYOD1 NCAM1 NFATC2 NOTCH3 PAX3 PAX7 PEG3 RUNX1 SCRIB SIX1 SOX8 SPRY1 SRXN1 TCF21 TNFRSF12A TRIM32 VAMP2 VCAM1

Column: 42003_2022_4093_MOESM3_ESM.csv--PanglaoHs_Satellite_glial_cells
Caption: efforts, we performed DE analysis on the eight public scRNA-seq datasets presented in Table **1**  Supplementary Data 1
Genes (24): AQP4 BDKRB2 CDH1 CNGA3 CXCL8 EDNRB EPOR GFAP GLUL IL17A IL6 JAK2 KCNJ10 MAPK1 P2RX7 P2RY12 PTGDS SLC1A3 SLC6A1 SOX2 SSTR1 TGFA TLR4 TNF

Column: 42003_2022_4093_MOESM3_ESM.csv--PanglaoHs_Schwann_cells
Caption: efforts, we performed DE analysis on the eight public scRNA-seq datasets presented in Table **1**  Supplementary Data 1
Genes (42): AGR2 ALDOC APOD ART3 ASPA BAG3 BCAS1 BCHE CADM4 CD82 CLDN19 CMTM5 CNP CRYAB CTHRC1 EGFL8 GFAP GFRA3 ITGB4 KCNA1 LAMC1 LGI4 MAG MATN2 MPZ NDRG1 NF2 NGFR NPY NTRK1 OLIG1 PLP1 PMP22 POU3F1 PRX RXRG S100B SCN7A SEMA3B SOX10 TAGLN TST

Column: 42003_2022_4093_MOESM3_ESM.csv--PanglaoHs_T_regulatory_cells
Caption: efforts, we performed DE analysis on the eight public scRNA-seq datasets presented in Table **1**  Supplementary Data 1
Genes (14): CCR4 CNGB1 CTLA4 FOLR1 IL10 IL1R1 ITGAE ITGB8 IZUMO1R LAG3 LRRC32 MAF TNFRSF18 TNFRSF4

Column: 42003_2022_4093_MOESM3_ESM.csv--PanglaoHs_Tanycytes
Caption: efforts, we performed DE analysis on the eight public scRNA-seq datasets presented in Table **1**  Supplementary Data 1
Genes (25): ADM CACNA2D2 CCN2 COL23A1 COL25A1 CRYM DIO2 DRD2 FRZB GPR50 IGFBP5 LHX2 MEST PENK PRDX6 PTN RAX RGCC RGS7BP SCN7A SLC16A2 SLC17A8 SPRR1A TGFB2 VCAN

Column: 42003_2022_4093_MOESM3_ESM.csv--PanglaoHs_Taste_receptor_cells
Caption: efforts, we performed DE analysis on the eight public scRNA-seq datasets presented in Table **1**  Supplementary Data 1
Genes (20): CA4 CCK GNAT3 GRM4 KCNH2 KCNQ1 MCOLN3 NR3C1 P2RX7 PKD2L1 PROX1 SV2B SYP TAS1R1 TAS1R2 TAS1R3 TAS2R20 TAS2R4 TRPM5 TRPM8

Column: 42003_2022_4093_MOESM3_ESM.csv--PanglaoHs_Thymocytes
Caption: efforts, we performed DE analysis on the eight public scRNA-seq datasets presented in Table **1**  Supplementary Data 1
Genes (22): BCL6 CD1A CD1D CD2 CD27 CD28 CD38 CD4 CD5 CD69 CD8A CD99 CIDEA CXCR4 EZR IL2RA NOTCH1 SLAMF1 TAGAP TNF TSHR UCP2

Column: 42003_2022_4093_MOESM3_ESM.csv--PanglaoHs_Transient_cells
Caption: efforts, we performed DE analysis on the eight public scRNA-seq datasets presented in Table **1**  Supplementary Data 1
Genes (22): ACO2 CDC42BPB CLCNKB COL18A1 CTNNB1 ENPP5 GCLC HEPACAM2 INSRR ITGAV OGDH PARM1 PIP4K2C RHBG SEC23B SLC26A4 SLC43A2 SMPD1 ST14 SYT7 TMEM117 TMEM50B

Column: 42003_2022_4093_MOESM3_ESM.csv--PanglaoHs_Trichocytes
Caption: efforts, we performed DE analysis on the eight public scRNA-seq datasets presented in Table **1**  Supplementary Data 1
Genes (6): DSG2 DSG4 HOXC13 KRT37 KRT81 KRT86

Column: 42003_2022_4093_MOESM3_ESM.csv--PanglaoHs_Trigeminal_neurons
Caption: efforts, we performed DE analysis on the eight public scRNA-seq datasets presented in Table **1**  Supplementary Data 1
Genes (45): ADD2 AHNAK2 ATL1 AVIL CALCA CALCB CCDC92 CLGN CPNE3 CREBRF DGKH DGKZ DHCR24 ENTREP3 FGF13 FKBP1B GCNT2 GDAP1 HSPB8 KCNAB2 NEFH NEFM NICN1 PARM1 PHF24 PIEZO2 PIRT PPP1R1C PRDM12 PRKX PRPH PRUNE2 RGS7BP RUFY2 SCN10A SCN7A SCN9A SLC17A6 SNCG SYNM TAC1 TLN2 VAMP1 VWA5A ZDHHC2

Column: 42003_2022_4093_MOESM3_ESM.csv--PanglaoHs_Trophoblast_cells
Caption: efforts, we performed DE analysis on the eight public scRNA-seq datasets presented in Table **1**  Supplementary Data 1
Genes (31): ACKR2 ADAM19 ASCL2 CD4 CDX2 CGB3 CYP24A1 DLX3 ELF5 ERVFRD-1 GCM1 HAND1 HLA-G HOPX IGF2 INHBA KRT7 LIF MLANA PARP1 PERP PHLDA2 PTHLH S100P SERPINE1 SIGLEC6 SIRT1 STAR TFEB TNFRSF9 TTPA

Column: 42003_2022_4093_MOESM3_ESM.csv--PanglaoHs_Tuft_cells
Caption: efforts, we performed DE analysis on the eight public scRNA-seq datasets presented in Table **1**  Supplementary Data 1
Genes (33): ALOX5 ASIC5 ATOH1 AVIL CAMK2B CDHR2 DCLK1 DRD3 ESPN FABP1 FFAR3 GFI1B GNAT3 GNG13 IL13RA1 IL17RB IL25 IRAG2 IRF7 KLF3 KLF6 NREP PLCB2 POU2F3 PTGS1 PTPRC RAC2 RGS2 SOX9 SUCNR1 TAS1R3 TRPM5 TSLP

Column: 42003_2022_4093_MOESM3_ESM.csv--PanglaoHs_Undefined_placental_cells
Caption: efforts, we performed DE analysis on the eight public scRNA-seq datasets presented in Table **1**  Supplementary Data 1
Genes (12): BATF3 DIO3 DKKL1 DUSP9 KRT23 LAS1L LDOC1 MBNL3 PHLDA2 PRSS8 SCT TFRC

Column: 42003_2022_4093_MOESM3_ESM.csv--PanglaoHs_Urothelial_cells
Caption: efforts, we performed DE analysis on the eight public scRNA-seq datasets presented in Table **1**  Supplementary Data 1
Genes (11): IVL NAT1 PIEZO1 SLC14A1 TRPV1 UMODL1 UPK1A UPK1B UPK2 UPK3A UPK3B

Column: 42003_2022_4093_MOESM3_ESM.csv--PanglaoHs_Vascular_smooth_muscle_cells
Caption: efforts, we performed DE analysis on the eight public scRNA-seq datasets presented in Table **1**  Supplementary Data 1
Genes (6): ACTA2 MYH11 PDGFRB SEMA3D TBX18 WT1

Column: 42003_2022_4093_MOESM3_ESM.csv--Cao2019_Cardiac_muscle_lineages
Caption: efforts, we performed DE analysis on the eight public scRNA-seq datasets presented in Table **1**  Supplementary Data 1
Genes (13): ANK3 CACNA1C CACNB2 CTNNA3 ERBB4 MYH6 PALLD PALM2AKAP2 PCDH7 RYR2 SLC8A1 SORBS2 TTN

Column: 42003_2022_4093_MOESM3_ESM.csv--Cao2019_Cholinergic_neurons
Caption: efforts, we performed DE analysis on the eight public scRNA-seq datasets presented in Table **1**  Supplementary Data 1
Genes (14): ANK3 CTNNA2 DCC DLC1 EBF1 GRIP1 LSAMP NCAM1 NRG1 NYAP2 PCDH9 SEMA6D SLIT2 SLIT3

Column: 42003_2022_4093_MOESM3_ESM.csv--Cao2019_Chondroctye_progenitors
Caption: efforts, we performed DE analysis on the eight public scRNA-seq datasets presented in Table **1**  Supplementary Data 1
Genes (14): ALCAM AUTS2 CDH11 COLEC12 DLC1 EPHA7 FBN2 FBXL7 FOXP2 GPC3 PRKG1 RORA TMEM132C UNC5C

Column: 42003_2022_4093_MOESM3_ESM.csv--Cao2019_Chondrocytes_osteoblasts
Caption: efforts, we performed DE analysis on the eight public scRNA-seq datasets presented in Table **1**  Supplementary Data 1
Genes (14): AUTS2 BNC2 CDH11 FBXL7 GPC3 GPC6 HMGA2 KIF26B PRRX1 ROBO1 TCF4 TMEM132C ZFHX3 ZFHX4

Column: 42003_2022_4093_MOESM3_ESM.csv--Cao2019_Connective_tissue_progenitors
Caption: efforts, we performed DE analysis on the eight public scRNA-seq datasets presented in Table **1**  Supplementary Data 1
Genes (11): ADGRL3 COL3A1 EBF2 EPHA3 FBXL7 GPC3 GPC6 NFIA NFIB RBMS3 TSHZ2

Column: 42003_2022_4093_MOESM3_ESM.csv--Cao2019_Definitive_erythroid_lineage
Caption: efforts, we performed DE analysis on the eight public scRNA-seq datasets presented in Table **1**  Supplementary Data 1
Genes (13): ADK ANK1 ASAP1 ATP8A1 BCL11A IKZF1 KEL MBNL1 RABGAP1L RUNX1 SLC25A21 SPECC1 TFRC

Column: 42003_2022_4093_MOESM3_ESM.csv--Cao2019_Early_mesenchyme
Caption: efforts, we performed DE analysis on the eight public scRNA-seq datasets presented in Table **1**  Supplementary Data 1
Genes (14): AFF3 COL23A1 CPED1 GPC3 GPC6 HMGA2 MECOM MEIS2 MEST PBX1 PRTG PTPRK SEMA3A TMEM132C

Column: 42003_2022_4093_MOESM3_ESM.csv--Cao2019_Endothelial_cells
Caption: efforts, we performed DE analysis on the eight public scRNA-seq datasets presented in Table **1**  Supplementary Data 1
Genes (13): CAMK1D DOCK4 ELMO1 FLT1 IGF2 LDB2 MAST4 PDE4D PREX2 PTPRG PTPRM SPTBN1 ZFPM2

Column: 42003_2022_4093_MOESM3_ESM.csv--Cao2019_Ependymal_cell
Caption: efforts, we performed DE analysis on the eight public scRNA-seq datasets presented in Table **1**  Supplementary Data 1
Genes (11): DACH1 ERBB4 GMNC HTR2C LRP1B NFIA RSPO2 RSPO3 SULF1 TRPM3 TTR

Column: 42003_2022_4093_MOESM3_ESM.csv--Cao2019_Epithelial_cells
Caption: efforts, we performed DE analysis on the eight public scRNA-seq datasets presented in Table **1**  Supplementary Data 1
Genes (13): CTNND2 EFNA5 FRAS1 GRIP1 KIAA1217 MEIS2 MID1 PCDH7 PDGFC SEMA3A STOX2 UTRN ZNRF3

Column: 42003_2022_4093_MOESM3_ESM.csv--Cao2019_Excitatory_neurons
Caption: efforts, we performed DE analysis on the eight public scRNA-seq datasets presented in Table **1**  Supplementary Data 1
Genes (13): ANK3 CCSER1 CNTNAP2 CTNNA2 LSAMP NALF1 NAV3 NRG3 NRXN1 PCDH9 PTPRD RBFOX1 TENM2

Column: 42003_2022_4093_MOESM3_ESM.csv--Cao2019_Granule_neurons
Caption: efforts, we performed DE analysis on the eight public scRNA-seq datasets presented in Table **1**  Supplementary Data 1
Genes (15): AUTS2 CACNA2D1 CCSER1 CELF2 CTNNA2 DCC EPHA5 GRIK2 NFIA NFIB NKAIN3 PCDH9 PLXNA4 PTPRD SORBS2

Column: 42003_2022_4093_MOESM3_ESM.csv--Cao2019_Hepatocytes
Caption: efforts, we performed DE analysis on the eight public scRNA-seq datasets presented in Table **1**  Supplementary Data 1
Genes (11): ADK AFP ALB CAMK1D DLK1 GLUD1 GPC3 GRB10 PID1 RELN SOX5

Column: 42003_2022_4093_MOESM3_ESM.csv--Cao2019_Inhibitory_interneurons
Caption: efforts, we performed DE analysis on the eight public scRNA-seq datasets presented in Table **1**  Supplementary Data 1
Genes (13): ADARB2 AUTS2 CCSER1 CELF4 CTNNA2 DCC ERBB4 GAD2 MAP2 MPPED2 NOL4 NRXN3 SOX6

Column: 42003_2022_4093_MOESM3_ESM.csv--Cao2019_Inhibitory_neuron_progenitors
Caption: efforts, we performed DE analysis on the eight public scRNA-seq datasets presented in Table **1**  Supplementary Data 1
Genes (14): ADARB2 ANK3 AUTS2 CACNA2D3 CTNNA2 DCC GRIK2 MAP2 NAV2 NKAIN3 NRXN3 PID1 SORBS2 THSD7A

Column: 42003_2022_4093_MOESM3_ESM.csv--Cao2019_Inhibitory_neurons
Caption: efforts, we performed DE analysis on the eight public scRNA-seq datasets presented in Table **1**  Supplementary Data 1
Genes (13): ADARB2 CCSER1 CTNNA2 GRIK2 LSAMP NRG3 NRXN1 NRXN3 NXPH1 PCDH9 PTPRD RBFOX1 TENM2

Column: 42003_2022_4093_MOESM3_ESM.csv--Cao2019_Intermediate_Mesoderm
Caption: efforts, we performed DE analysis on the eight public scRNA-seq datasets presented in Table **1**  Supplementary Data 1
Genes (13): GPC3 GPC6 HMGA2 IGF2 KCNQ5 MEIS1 MEIS2 PBX1 PRKG1 RBMS3 TSHZ2 UNC5C ZFPM2

Column: 42003_2022_4093_MOESM3_ESM.csv--Cao2019_Isthmic_organizer_cells
Caption: efforts, we performed DE analysis on the eight public scRNA-seq datasets presented in Table **1**  Supplementary Data 1
Genes (13): ADGRB3 ADGRV1 DACH1 DCC EFNA5 ERBB4 EXT1 GLI3 GLIS3 GPC6 MSI2 NPAS3 TENM3

Column: 42003_2022_4093_MOESM3_ESM.csv--Cao2019_Jaw_and_tooth_progenitors
Caption: efforts, we performed DE analysis on the eight public scRNA-seq datasets presented in Table **1**  Supplementary Data 1
Genes (15): AFF3 CDH11 EBF1 FBN2 FBXL7 FOXP2 GPC3 GPC6 HMCN1 MECOM ROBO2 SOX5 TENM3 UNC5C VCAN

Column: 42003_2022_4093_MOESM3_ESM.csv--Cao2019_Lens
Caption: efforts, we performed DE analysis on the eight public scRNA-seq datasets presented in Table **1**  Supplementary Data 1
Genes (13): ATAD5 BCAM CDH3 DTNA ESRP1 GTF2I LYPD6B MID1 MYH9 OC90 SKP2 SLC2A3 SMOC2

Column: 42003_2022_4093_MOESM3_ESM.csv--Cao2019_Limb_mesenchyme
Caption: efforts, we performed DE analysis on the eight public scRNA-seq datasets presented in Table **1**  Supplementary Data 1
Genes (15): CACNA1C CDH11 CPED1 DACH1 GPC3 GPC6 KIF26B MECOM NFIA PRRX1 ROBO2 SLIT3 SOX5 TBX15 TCF4

Column: 42003_2022_4093_MOESM3_ESM.csv--Cao2019_Megakaryocytes
Caption: efforts, we performed DE analysis on the eight public scRNA-seq datasets presented in Table **1**  Supplementary Data 1
Genes (13): LIMS1 PARD3B PBX1 PF4 PRKCA PRKG1 RAB27B RAP1B RUNX1 THBS1 TNIK UBASH3B ZEB2

Column: 42003_2022_4093_MOESM3_ESM.csv--Cao2019_Melanocytes
Caption: efforts, we performed DE analysis on the eight public scRNA-seq datasets presented in Table **1**  Supplementary Data 1
Genes (14): ANKRD44 FSTL4 GABRB3 IL1RAPL1 KCNQ5 MAGI2 MITF OCA2 PDZRN3 RORA TENM3 TRPM1 TRPM3 TYR

Column: 42003_2022_4093_MOESM3_ESM.csv--Cao2019_Myocytes
Caption: efforts, we performed DE analysis on the eight public scRNA-seq datasets presented in Table **1**  Supplementary Data 1
Genes (14): CAMK1D CELF2 CLSTN2 EYA4 IGF2 LAMA2 NEB PALLD PARM1 PDGFC PRKG1 PTPRD TTN ZEB1

Column: 42003_2022_4093_MOESM3_ESM.csv--Cao2019_Neural_progenitor_cells
Caption: efforts, we performed DE analysis on the eight public scRNA-seq datasets presented in Table **1**  Supplementary Data 1
Genes (14): CTNNA2 DACH1 DCC EBF1 EBF2 FRMD4B KALRN MAML3 MAP2 MSI2 NAV2 NCKAP5 SETBP1 SRRM4

Column: 42003_2022_4093_MOESM3_ESM.csv--Cao2019_Neural_Tube
Caption: efforts, we performed DE analysis on the eight public scRNA-seq datasets presented in Table **1**  Supplementary Data 1
Genes (13): ADGRV1 CDH2 DACH1 FAT3 FGF14 IGDCC3 MAML3 MSI2 NCKAP5 NPAS3 PRTG RNF220 ZEB2

Column: 42003_2022_4093_MOESM3_ESM.csv--Cao2019_Notochord_cells
Caption: efforts, we performed DE analysis on the eight public scRNA-seq datasets presented in Table **1**  Supplementary Data 1
Genes (14): ADGRV1 ERBB4 FAT3 FGF14 FRMD4B LRP1B NPAS3 NTN1 RFX4 RNF220 SLIT2 SPON1 SULF1 THSD7A

Column: 42003_2022_4093_MOESM3_ESM.csv--Cao2019_Oligodendrocyte_Progenitors
Caption: efforts, we performed DE analysis on the eight public scRNA-seq datasets presented in Table **1**  Supplementary Data 1
Genes (13): ADGRB3 ADGRV1 CELF2 ERBB4 FAT3 LSAMP MSI2 NPAS3 PTPRN2 PTPRZ1 QKI SETBP1 SLC35F1

Column: 42003_2022_4093_MOESM3_ESM.csv--Cao2019_Osteoblasts
Caption: efforts, we performed DE analysis on the eight public scRNA-seq datasets presented in Table **1**  Supplementary Data 1
Genes (10): ACTB CAMK1D CDK8 COL1A1 COL1A2 COL3A1 IGF2 MECOM ROBO2 SPARC

Column: 42003_2022_4093_MOESM3_ESM.csv--Cao2019_Postmitotic_premature_neurons
Caption: efforts, we performed DE analysis on the eight public scRNA-seq datasets presented in Table **1**  Supplementary Data 1
Genes (14): AKAP6 ANK3 CACNA2D1 CADPS CCSER1 CTNNA2 DCC EBF1 MAP2 NALF1 NAV3 NRXN1 TENM2 THSD7A

Column: 42003_2022_4093_MOESM3_ESM.csv--Cao2019_Premature_oligodendrocyte
Caption: efforts, we performed DE analysis on the eight public scRNA-seq datasets presented in Table **1**  Supplementary Data 1
Genes (12): CDH2 DACH1 GLI3 HMGA2 MPPED2 NFIA NFIB NPAS3 NRG1 SLC35F1 SOX6 TENM4

Column: 42003_2022_4093_MOESM3_ESM.csv--Cao2019_Primitive_erythroid_lineage
Caption: efforts, we performed DE analysis on the eight public scRNA-seq datasets presented in Table **1**  Supplementary Data 1
Genes (10): ANK1 ATP8A1 CAMK1D EPB41 MKI67 RELN SLC25A21 SLC4A1 SPTB ST6GALNAC3

Column: 42003_2022_4093_MOESM3_ESM.csv--Cao2019_Radial_glia
Caption: efforts, we performed DE analysis on the eight public scRNA-seq datasets presented in Table **1**  Supplementary Data 1
Genes (11): ADGRV1 DACH1 DCC ERBB4 FAT3 GRID2 MSI2 NAV2 NCKAP5 NPAS3 PAX3

Column: 42003_2022_4093_MOESM3_ESM.csv--Cao2019_Schwann_cell_precursor
Caption: efforts, we performed DE analysis on the eight public scRNA-seq datasets presented in Table **1**  Supplementary Data 1
Genes (15): CADM1 CDH6 EDNRB FIGN GRID2 GRIK2 IL1RAPL1 PARD3B PDE4B PDZRN3 RBMS3 SLC35F1 SNTB1 STARD13 ZEB2

Column: 42003_2022_4093_MOESM3_ESM.csv--Cao2019_Sensory_neurons
Caption: efforts, we performed DE analysis on the eight public scRNA-seq datasets presented in Table **1**  Supplementary Data 1
Genes (14): ANK3 CADM1 CTNNA2 EBF1 ELAVL4 KCNMB2 MAP1B NAV2 NRXN1 PRKG1 SDK1 SEMA6D THSD7A THSD7B

Column: 42003_2022_4093_MOESM3_ESM.csv--Cao2019_Stromal_cells
Caption: efforts, we performed DE analysis on the eight public scRNA-seq datasets presented in Table **1**  Supplementary Data 1
Genes (14): ARIH1 IGF2 LRIG3 LUZP1 MDK MEST NASP PDGFRA PELI1 PRPF40A PRRX1 RALY TNPO1 TOP1

Column: 42003_2022_4093_MOESM3_ESM.csv--Cao2019_White_blood_cells
Caption: efforts, we performed DE analysis on the eight public scRNA-seq datasets presented in Table **1**  Supplementary Data 1
Genes (13): ARHGAP15 CAMK1D ELMO1 F13A1 HDAC9 MBNL1 MEF2C MRC1 RUNX1 SLC8A1 SLC9A9 STAB1 ZEB2

Column: 42003_2022_4093_MOESM3_ESM.csv--Cao2020_Acinar_cells
Caption: efforts, we performed DE analysis on the eight public scRNA-seq datasets presented in Table **1**  Supplementary Data 1
Genes (14): CEL CELA3A CPA1 CPA2 CTRB1 CTRC DLK1 EGR1 GP2 IGF2 MT1G PRSS1 REG1A SPINK1

Column: 42003_2022_4093_MOESM3_ESM.csv--Cao2020_Adrenocortical_cells
Caption: efforts, we performed DE analysis on the eight public scRNA-seq datasets presented in Table **1**  Supplementary Data 1
Genes (13): APOE CYP11A1 CYP17A1 DHCR24 DLK1 FDX1 IGF2 LDLR RBM47 SCARB1 SH3BP5 STAR SULT2A1

Column: 42003_2022_4093_MOESM3_ESM.csv--Cao2020_AFP_ALB_positive_cells
Caption: efforts, we performed DE analysis on the eight public scRNA-seq datasets presented in Table **1**  Supplementary Data 1
Genes (14): AFP AHSG ALB AMBP APOA1 APOA2 APOB APOC3 APOE FGA FTL IGF2 MT1G VTN

Column: 42003_2022_4093_MOESM3_ESM.csv--Cao2020_Amacrine_cells
Caption: efforts, we performed DE analysis on the eight public scRNA-seq datasets presented in Table **1**  Supplementary Data 1
Genes (14): ASIC2 CADM2 DCC DSCAM GRIA4 MDGA2 MEIS2 NBEA NRG3 NRXN3 RALYL RORB SYT1 ZNF385D

Column: 42003_2022_4093_MOESM3_ESM.csv--Cao2020_Antigen_presenting_cells
Caption: efforts, we performed DE analysis on the eight public scRNA-seq datasets presented in Table **1**  Supplementary Data 1
Genes (14): B2M CD74 CST3 DOCK10 FCHSD2 FMNL2 FNBP1 HLA-B HLA-DPA1 HLA-DRA HLA-DRB1 KDM2B UVRAG WDFY4

Column: 42003_2022_4093_MOESM3_ESM.csv--Cao2020_Astrocytes
Caption: efforts, we performed DE analysis on the eight public scRNA-seq datasets presented in Table **1**  Supplementary Data 1
Genes (15): ANKS1B CSMD1 CTNND2 GPM6A GRID2 LSAMP NCAM2 NPAS3 NRG3 NRXN1 PCDH9 PTN PTPRZ1 QKI SLC1A3

Column: 42003_2022_4093_MOESM3_ESM.csv--Cao2020_Bipolar_cells
Caption: efforts, we performed DE analysis on the eight public scRNA-seq datasets presented in Table **1**  Supplementary Data 1
Genes (14): AGAP1 CA10 CADM2 CADPS CDH20 DSCAM FSTL5 GRIK1 MACROD2 NRG1 NRXN3 SYT1 ZNF385B ZNF804B

Column: 42003_2022_4093_MOESM3_ESM.csv--Cao2020_Bronchiolar_and_alveolar_epithelial_cells
Caption: efforts, we performed DE analysis on the eight public scRNA-seq datasets presented in Table **1**  Supplementary Data 1
Genes (13): ALCAM ATP11A CPM DLG2 FGFR2 FOXP1 FOXP2 GPC5 MECOM NPC2 PTPRK SFTPB UTRN

Column: 42003_2022_4093_MOESM3_ESM.csv--Cao2020_Cardiomyocytes
Caption: efforts, we performed DE analysis on the eight public scRNA-seq datasets presented in Table **1**  Supplementary Data 1
Genes (15): ACTC1 LDB3 MYH7 MYL3 MYL4 MYL7 NPPA RYR2 SLC8A1 SORBS2 TNNC1 TNNI1 TNNT2 TPM1 TTN

Column: 42003_2022_4093_MOESM3_ESM.csv--Cao2020_CCL19_CCL21_positive_cells
Caption: efforts, we performed DE analysis on the eight public scRNA-seq datasets presented in Table **1**  Supplementary Data 1
Genes (15): APOE C3 COL1A1 COL1A2 COL3A1 COL6A2 CXCL12 EGR1 FOS JUN JUND SEMA5A SPARC VIM ZFP36L1

Column: 42003_2022_4093_MOESM3_ESM.csv--Cao2020_Chromaffin_cells
Caption: efforts, we performed DE analysis on the eight public scRNA-seq datasets presented in Table **1**  Supplementary Data 1
Genes (14): ALCAM BMPR1B CACNA2D3 CADM1 CHGB CNTN1 DLC1 DPP6 KCNQ5 NRG1 RBFOX1 RGS5 STMN2 TUBA1A

Column: 42003_2022_4093_MOESM3_ESM.csv--Cao2020_Ciliated_epithelial_cells
Caption: efforts, we performed DE analysis on the eight public scRNA-seq datasets presented in Table **1**  Supplementary Data 1
Genes (15): AGBL4 CAPS CDHR3 CFAP299 DNAH12 DNAH5 DNAH9 LRRIQ1 PACRG RFX3 SCGB3A2 SPAG17 STK33 TMEM232 TPPP3

Column: 42003_2022_4093_MOESM3_ESM.csv--Cao2020_CLC_IL5RA_positive_cells
Caption: efforts, we performed DE analysis on the eight public scRNA-seq datasets presented in Table **1**  Supplementary Data 1
Genes (15): ACTC1 GAPDH LDB3 MYH7 MYL3 MYL4 MYL7 MYL9 NPPA TNNC1 TNNI1 TNNT2 TPM1 TTN VIM

Column: 42003_2022_4093_MOESM3_ESM.csv--Cao2020_Corneal_and_conjunctival_epithelial_cells
Caption: efforts, we performed DE analysis on the eight public scRNA-seq datasets presented in Table **1**  Supplementary Data 1
Genes (14): ANXA1 C3 CEACAM6 CLU IGF2 KRT13 KRT19 LCN2 LYPD2 MUC16 POLR2J3 S100A6 TACSTD2 ZFP36L1

Column: 42003_2022_4093_MOESM3_ESM.csv--Cao2020_CSH1_CSH2_positive_cells
Caption: efforts, we performed DE analysis on the eight public scRNA-seq datasets presented in Table **1**  Supplementary Data 1
Genes (15): ADAM12 ANXA1 CGA CSH1 CSH2 CYP19A1 EGFR FBLN1 FBN2 PAPPA PEG10 RASA1 RBM47 TENM3 TFPI2

Column: 42003_2022_4093_MOESM3_ESM.csv--Cao2020_Ductal_cells
Caption: efforts, we performed DE analysis on the eight public scRNA-seq datasets presented in Table **1**  Supplementary Data 1
Genes (14): ANXA4 ATP1B1 CFTR CLU DLK1 EGR1 FOS FXYD2 H3-3B IGF2 JUN SLC4A4 SPINK1 TTYH1

Column: 42003_2022_4093_MOESM3_ESM.csv--Cao2020_ELF3_AGBL2_positive_cells
Caption: efforts, we performed DE analysis on the eight public scRNA-seq datasets presented in Table **1**  Supplementary Data 1
Genes (15): ACTC1 CKM MB MYH7 MYL3 MYL4 MYL7 MYL9 NPPA PLN TNNC1 TNNI1 TNNT2 TPM1 TTN

Column: 42003_2022_4093_MOESM3_ESM.csv--Cao2020_Endocardial_cells
Caption: efforts, we performed DE analysis on the eight public scRNA-seq datasets presented in Table **1**  Supplementary Data 1
Genes (15): CALCRL CDH11 COL1A2 COL3A1 ELN EMCN ENG FN1 HMCN1 HSPG2 LEPR POSTN SPARCL1 TPT1 VIM

Column: 42003_2022_4093_MOESM3_ESM.csv--Cao2020_ENS_glia
Caption: efforts, we performed DE analysis on the eight public scRNA-seq datasets presented in Table **1**  Supplementary Data 1
Genes (14): CDH19 DST GAS7 GFRA1 LSAMP MARCKS NKAIN3 NRXN1 PTPRZ1 RBMS3 SHISA9 SLC35F1 VIM ZNF536

Column: 42003_2022_4093_MOESM3_ESM.csv--Cao2020_ENS_neurons
Caption: efforts, we performed DE analysis on the eight public scRNA-seq datasets presented in Table **1**  Supplementary Data 1
Genes (15): ANK2 AUTS2 CNTNAP2 CTNNA2 DLG2 DPP6 DPYSL3 EML5 FGF13 IQCJ-SCHIP1 KCNIP4 KCNQ5 MAP1B NCAM2 TNS3

Column: 42003_2022_4093_MOESM3_ESM.csv--Cao2020_Epicardial_fat_cells
Caption: efforts, we performed DE analysis on the eight public scRNA-seq datasets presented in Table **1**  Supplementary Data 1
Genes (14): BNC2 C3 CCDC80 COL1A1 COL3A1 IGFBP5 ITLN1 MSLN PRG4 SLIT3 SPARC SULF1 TPM1 TPT1

Column: 42003_2022_4093_MOESM3_ESM.csv--Cao2020_Erythroblasts
Caption: efforts, we performed DE analysis on the eight public scRNA-seq datasets presented in Table **1**  Supplementary Data 1
Genes (15): ANK1 CD36 EPB41 GYPA HBA2 HBB HBG2 HBM RGS6 SLC25A21 SLC25A37 SNCA SOX6 SPTA1 TFRC

Column: 42003_2022_4093_MOESM3_ESM.csv--Cao2020_Excitatory_neurons
Caption: efforts, we performed DE analysis on the eight public scRNA-seq datasets presented in Table **1**  Supplementary Data 1
Genes (15): ANKS1B CELF2 DLG2 DLGAP1 GPM6A LRRC7 MYT1L NKAIN2 NRXN1 PTPRD RBFOX1 ROBO2 SATB2 SOX5 TMEM108

Column: 42003_2022_4093_MOESM3_ESM.csv--Cao2020_Extravillous_trophoblasts
Caption: efforts, we performed DE analysis on the eight public scRNA-seq datasets presented in Table **1**  Supplementary Data 1
Genes (14): AOC1 FLT1 FN1 IGF2 ISM2 ITM2B NOTUM PAPPA PAPPA2 PRG2 QSOX1 SERPINE1 SERPINE2 TIMP3

Column: 42003_2022_4093_MOESM3_ESM.csv--Cao2020_Ganglion_cells
Caption: efforts, we performed DE analysis on the eight public scRNA-seq datasets presented in Table **1**  Supplementary Data 1
Genes (14): ANK2 CADM2 CTNNA2 EBF1 EPHA6 KCNIP4 MDGA2 NRG3 NRXN1 PTPRD RALYL RBPMS ROBO2 TUBA1A

Column: 42003_2022_4093_MOESM3_ESM.csv--Cao2020_Goblet_cells
Caption: efforts, we performed DE analysis on the eight public scRNA-seq datasets presented in Table **1**  Supplementary Data 1
Genes (15): AGR2 CLDN18 ELF3 GMDS GPRC5A JUN LYZ MAGI1 MECOM MUC5AC MUC6 PIK3C2G PPARG RAB11FIP1 SPINK1

Column: 42003_2022_4093_MOESM3_ESM.csv--Cao2020_Granule_neurons
Caption: efforts, we performed DE analysis on the eight public scRNA-seq datasets presented in Table **1**  Supplementary Data 1
Genes (14): CNTN5 DACH1 ERBB4 GPC6 GRIK2 KCND2 NELL2 NRG1 NRXN1 PTPRD RELN ROBO1 ROBO2 SYT1
